Paper: PMC7886702
Gene lists read by software from the paper's tables and supplementary files (Rummagene). Names were converted to human gene symbols, whatever the organism studied; row order is not kept.

Column: JEV2-10-e12064.nxml--Gene_symbol
Caption: from three individual donor PTEC experiments identified a total of 625 proteins, of which **4**  Significantly differentially expressed sEV proteinsRPL27VTCN1LIN7CHLA‐ATNIP1LAMA3B2MIFITM1TNFAIP2MYH10SAA1ICAM1CXCL10AKR1A1HAPLN3GBP5IDO1WARSGBP1CD40CD38TNFAIP3C3BST2DSTNIST1PTTG1IPLAMB2SECTM1CCL5
Genes (29): AKR1A1 B2M BST2 C3 CCL5 CD38 CD40 CXCL10 DSTN GBP1 GBP5 HAPLN3 ICAM1 IDO1 IFITM1 IST1 LAMA3 LAMB2 LIN7C MYH10 PTTG1IP RPL27 SAA1 SECTM1 TNFAIP2 TNFAIP3 TNIP1 VTCN1 WARS1
